Source: Rummagene, which extracts columns of genes from supplementary tables. Genes are given as human symbols even where the study used another organism, and not in the table's order.

Genes (5): MYBPC3, MYH7, MYL3, TNNI3, TNNT2
Column: jcdd-12-00274.nxml-Table_2-Gene

Paper: PMC12294854
